Paper: PMC7162518
Source: Rummagene, which extracts columns of genes from supplementary tables. Genes are given as human symbols even where the study used another organism, and not in the table's order.

Column: pone.0231376.s001.xlsx-Sheet1-Unnamed_1
Caption: expressed between the two groups, including 1500 upregulated and 1217 downregulated genes (Fig 3, **S1 Table**)  DEGs in ana-SHFSCs and tel-SHFSCs.(XLSX)  Click here for additional data file
Genes (1920): A1CF, A2ML1, A3GALT2, AAMDC, ABAT, ABCA12, ABCA13, ABCC2, ABHD5, ABLIM2, ABLIM3, ABTB3, ACAN, ACE2, ACER1, ACHE, ACKR4, ACOX2, ACP3, ACP6, ACP7, ACSL1, ACSS1, ACSS2, ACTA1, ACTA2, ACTC1, ACTG2, ACTN2, ADAM8, ADAMTS10, ADAMTS12, ADAMTS14, ADAMTS15, ADAMTS3, ADAMTS4, ADAMTSL3, ADAMTSL4, ADCY2, ADCY3, ADCY6, ADCY7, ADCYAP1, ADD2, ADGRB2, ADGRF1, ADGRF4, ADGRG2, ADGRG3, ADGRG5, ADRA1A, ADRB1, ADSS1, AEBP1, AFF2, AFP, AGAP2, AGMO, AGPAT4, AHCYL2, AHR, AIF1L, AIFM2, AKAP12, AKAP7, AKT3, ALB, ALDH1A1, ALDH1A3, ALDH1L1, ALDH2, ALDH3B1, ALDH4A1, ALK, ALKAL2, ALOX12B, ALOXE3, AMIGO2, AMOT, AMPD1, ANGPT1, ANGPT2, ANGPT4, ANGPTL2, ANK1, ANK2, ANKH, ANKRD1, ANKRD29, ANKRD33B, ANKRD34A, ANKRD35, ANKRD61, ANKRD65, ANOS1, ANPEP, ANTXR1, ANTXR2, ANXA13, ANXA5, ANXA6, ANXA9, AP3M2, APBB1, APBB3, APCDD1, APLP1, APOA1, APOBEC1, APOD, AQP1, AQP3, ARC, ARFGAP3, ARFGEF3, ARHGAP24, ARHGAP25, ARHGAP29, ARHGAP44, ARHGAP45, ARHGAP8, ARHGDIB, ARHGEF15, ARHGEF19, ARHGEF2, ARHGEF26, ARHGEF40, ARHGEF6, ARID3A, ARL11, ARL4D, ARMC12, ARMC9, ARMCX1, ARMCX2, ARRDC4, ARSI, ARSK, ARTN, ASB16, ASIC4, ASPA, ASPG, ASPN, ASPRV1, ASXL3, ATCAY, ATOH8, ATOX1, ATP10D, ATP1B1, ATP1B2, ATP1B3, ATP2A3, ATP2C2, ATP4A, ATP4B, ATP6V0E2, ATP6V1C2, ATP6V1F, ATP7B, ATP8A1, ATP8B3, ATRNL1, AURKC, AXL, B3GALNT1, B3GALT1, B3GAT1, B4GALNT2, B4GALNT3, BANK1, BARD1, BASP1, BATF3, BBOF1, BCAN, BCAT1, BCL2L10, BCO1, BCO2, BDNF, BEND7, BEX3, BFSP2, BGN, BHLHA15, BICC1, BIRC7, BLNK, BMAL2, BMP10, BMP4, BMP8A, BMP8B, BNIPL, BPIFC, BRINP1, BST1, BST2, BTBD17, BTG1, C1QL3, C1QTNF1, C1S, C2, C3, CA5B, CABP5, CACHD1, CACNA1A, CACNA1C, CACNA1G, CACNA1S, CACNA2D1, CACNG1, CADM1, CADM4, CALB1, CALCRL, CALML6, CAMK1G, CAMK2N2, CAMK4, CAMKV, CAND2, CAPN13, CAPN14, CAPNS2, CAPSL, CARD11, CARD14, CASP14, CASS4, CATSPER4, CAV1, CAVIN2, CBFA2T3, CBLN4, CC2D2B, CCDC102A, CCDC148, CCDC171, CCDC181, CCDC183, CCDC68, CCDC69, CCDC73, CCDC8, CCDC85A, CCDC89, CCKBR, CCL20, CCL28, CCN2, CCN4, CCN5, CCR4, CD101, CD200, CD248, CD38, CD40, CD53, CD55, CD82, CD96, CDC25B, CDC42EP5, CDH11, CDH2, CDHR2, CDHR3, CDHR5, CDK14, CDK15, CDK5R2, CDKN2B, CDKN2D, CDO1, CDON, CDSN, CDT1, CEACAM19, CEBPA, CELF2, CELF5, CEMIP, CEP72, CEP85L, CERS3, CERS4, CFAP126, CFAP44, CFAP45, CFAP46, CFAP57, CFAP73, CFAP92, CFB, CFL2, CFTR, CGA, CGNL1, CH25H, CHADL, CHGA, CHI3L1, CHL1, CHPT1, CHRNB1, CHST14, CHST4, CHST7, CIAO2B, CIBAR1, CIDEA, CIMAP3, CIMIP2B, CISD3, CITED4, CKMT1A, CKMT2, CLCA2, CLCN4, CLCNKA, CLDN10, CLDN17, CLDN23, CLDN3, CLIC3, CLIP4, CLMP, CLN8, CLSTN2, CLVS1, CLYBL, CMKLR2, CMPK2, CNDP1, CNFN, CNGA1, CNKSR2, CNR1, CNRIP1, COL11A1, COL12A1, COL15A1, COL1A1, COL1A2, COL21A1, COL23A1, COL3A1, COL5A2, COL5A3, COL6A1, COL6A2, COL6A3, COMP, CORIN, CORO1A, CP, CPA5, CPEB1, CPEB2, CPNE2, CPNE4, CPNE5, CPO, CPPED1, CPQ, CPVL, CPXM2, CRABP2, CRACDL, CRCT1, CREB3L1, CREB3L2, CRTAC1, CRYAB, CSF1, CSF2RB, CSPG4, CSRP2, CST6, CSTA, CT55, CT83, CTHRC1, CTLA4, CTNNAL1, CTNND2, CTSH, CTSL, CTSO, CTTNBP2, CTXN1, CUTA, CWH43, CX3CL1, CXCL14, CXXC5, CYFIP2, CYRIA, CYS1, CYTIP, DAAM2, DAB2, DACH1, DACT2, DAPK1, DAPK2, DCBLD1, DCHS1, DCLK1, DCLK2, DCN, DDAH2, DDO, DECR1, DEGS2, DENND3, DEPDC4, DEPDC7, DEPTOR, DGAT2, DGCR6L, DHRS9, DIP2C, DIRAS3, DISC1, DLGAP1, DLGAP3, DLL1, DLX1, DLX2, DLX3, DLX5, DMKN, DNA2, DNAAF1, DNAH6, DNAI7, DNAJC22, DNASE1L3, DNHD1, DNMT3B, DOCK11, DOCK8, DOK2, DPEP1, DPF1, DPP6, DPY19L1, DPYS, DPYSL2, DPYSL4, DRC1, DRC11, DRP2, DSC1, DSC3, DSG1, DSG3, DSG4, DSP, DTX1, DUOXA2, DUSP10, DUSP15, DUSP4, DZIP1L, EAF2, EBF1, EBF3, ECHDC1, ECM2, EDA, EDIL3, EDN1, EDNRB, EEF1A2, EEIG1, EFEMP2, EFHC1, EFHC2, EFNA2, EFNA3, EFNB3, EFR3B, EGR2, EGR3, EHD3, EHF, EIF4E3, ELAVL2, ELF3, ELF5, ELK3, ELMOD1, ELN, EMILIN2, EML1, EMP2, EMX2, EN1, ENDOU, ENKD1, ENO2, ENO3, ENOX1, ENPP2, ENPP3, ENTPD1, ENTPD2, ENTREP1, EPB41L1, EPGN, EPHA10, EPHA7, EPHA8, EPHB2, EPN3, ERLN, ERRFI1, ESM1, ESR1, ESYT3, ETS1, ETV2, EVA1C, EXOC3L1, EXTL2, EYA2, F12, F3, FABP9, FADS1, FADS2, FADS6, FAM111B, FAM114A1, FAM131B, FAM131C, FAM13A, FAM151A, FAM163A, FAM169A, FAM171A1, FAM180A, FAM184A, FAM25A, FAR2, FAXC, FAXDC2, FBLN1, FBLN2, FBLN5, FBN1, FBN3, FBP1, FBP2, FBXO2, FBXO32, FBXO47, FBXW9, FCGBP, FCHO1, FCMR, FEZ1, FFAR4, FGD5, FGF1, FGF10, FGF12, FGF19, FGF2, FGF5, FGFR1, FGFR4, FHIT, FHL1, FHOD1, FIBIN, FIGN, FKBP5, FLI1, FMNL1, FMNL3, FMO2, FMO5, FMOD, FN1, FNDC11, FNDC4, FNDC9, FOSB, FOXD2, FOXE1, FOXI3, FOXN1, FOXP3, FOXS1, FRK, FRMD5, FRMD7, FRMPD1, FRRS1, FRRS1L, FRS3, FRY, FST, FSTL1, FUT4, FUT8, FYN, FZD1, FZD4, FZD5, G0S2, GAB3, GABRA2, GABRD, GABRR3, GADD45A, GADD45G, GAL, GAL3ST3, GALC, GALK2, GALNT11, GALNT15, GALNT6, GALNT7, GALNT8, GAMT, GARIN1B, GAS6, GAS7, GATM, GBGT1, GCNT3, GDA, GDF15, GDF6, GDF9, GDNF, GDPD5, GEN1, GFPT2, GGCT, GGT5, GGT6, GH1, GHRHR, GIPC1, GIPC3, GJA1, GJA5, GJB2, GJB4, GJB6, GJC1, GLI3, GLIPR2, GLIS2, GLRX, GLS2, GLTP, GLUL, GM2A, GNAZ, GNB3, GNG11, GP1BB, GP5, GPC1, GPC4, GPC6, GPER1, GPM6B, GPNMB, GPR142, GPR146, GPR150, GPR158, GPR161, GPR173, GPR20, GPR27, GPR3, GPR37, GPR68, GPR85, GPRC5A, GPRC5B, GPRIN1, GPRIN2, GPSM3, GPX2, GPX3, GPX7, GPX8, GRB14, GREM1, GRHL1, GRIA3, GRIFIN, GRIK1, GRIN2C, GRK3, GRP, GRPR, GSC2, GSDMC, GSDME, GSTM3, GTPBP6, GUCA1B, GUCA2A, GYG1, GYPC, HAAO, HAND1, HAPLN1, HAPLN3, HAPLN4, HAVCR2, HBEGF, HCAR1, HDAC9, HECW2, HES4, HEY2, HGD, HHEX, HHIPL1, HIF3A, HIGD1A, HKDC1, HLF, HMCN2, HMGA2, HMOX1, HNF4G, HOGA1, HOMER1, HOMER2, HOMER3, HOXA1, HOXA2, HOXA3, HOXA4, HOXA5, HOXA9, HOXB3, HOXB9, HOXC10, HOXC13, HOXC9, HPCA, HPCAL1, HPCAL4, HPDL, HPS3, HPSE, HRCT1, HRH1, HS3ST4, HSBP1L1, HSD11B2, HSD17B14, HSD17B2, HSD3B7, HSPA12A, HSPB2, HSPB8, HTR1B, HTRA1, HYDIN, HYPK, ICOS, IDNK, IDS, IFIT2, IFITM10, IFNLR1, IFT172, IFT27, IGF2, IGF2BP1, IGFBP4, IGFBP5, IGLON5, IGSF1, IGSF10, IGSF9B, IHO1, IL10, IL11, IL18R1, IL1R1, IL1R2, IL1RN, IL20RB, IL22RA1, IL2RA, IL31RA, IL33, IL36B, IL36R, IL36RN, IL37, IL38, IL3RA, IL6, ILDR2, INA, INHA, INHBA, INHBB, INKA1, INPP4B, INPP5D, INSR, IQCK, IQCN, IQSEC2, IRAG1, IRAG2, IRAK1BP1, IRAK3, IRF5, IRS1, IRX4, IRX6, ISG20, ISM1, ISYNA1, ITGA5, ITGA7, ITGAX, ITGB1BP2, ITGB3, ITGB6, ITPK1, ITPKC, ITPR1, IVL, JADE1, JADE3, JAM3, JARID2, JAZF1, JCAD, JDP2, JPH2, JPH3, JUP, KANK4, KCNA2, KCNA5, KCNB2, KCNC4, KCNG4, KCNH2, KCNH8, KCNJ11, KCNJ12, KCNJ2, KCNJ5, KCNK12, KCNK3, KCNK5, KCNN4, KCNS3, KCNT1, KCTD1, KCTD12, KCTD16, KDELR3, KHDRBS3, KIAA0319, KIAA0408, KIAA1958, KIF19, KIF21B, KIF26A, KIF27, KIF7, KIRREL2, KITLG, KLF14, KLF15, KLF4, KLHDC8A, KLHL13, KLHL17, KLHL23, KLHL38, KLK11, KLK14, KLK5, KLK7, KLK8, KLRF2, KPRP, KRT1, KRT10, KRT18, KRT23, KRT4, KRT6A, KRT7, KRT77, KRT78, KRT79, KRT8, KRT82, KRT9, KRTAP11-1, KRTAP3-1, KRTDAP, LAG3, LAMA4, LAMP3, LAPTM4B, LAT, LBH, LCA5, LCAT, LDHD, LEF1, LENEP, LEP, LGALS7, LGALSL, LGR5, LHX2, LIF, LIFR, LIMD2, LIN7A, LINGO1, LIPA, LIPK, LIPN, LITAF, LIX1L, LMNB1, LMNTD1, LMO1, LMX1B, LNX1, LONRF3, LOX, LOXL4, LPAR3, LPAR6, LPL, LRFN1, LRIG1, LRIG3, LRP1, LRP3, LRP4, LRRC15, LRRC2, LRRC26, LRRC3, LRRC38, LRRC3B, LRRC56, LRRC66, LRRC71, LRRC73, LRRC74B, LRRN2, LSM7, LTBP2, LURAP1, LURAP1L, LUZP2, LY6D, LY6E, LY6G6C, LY96, LYNX1, LYPD2, LYPD3, LYPD5, LYPD6B, LYRM9, LYSMD2, LYVE1, MAB21L2, MACC1, MAF, MAFB, MAK, MAL, MAML3, MAMLD1, MAMSTR, MAN1A1, MANBA, MANEAL, MAP10, MAP1LC3A, MAP1LC3C, MAP2, MAP3K14, MAP3K7CL, MAP3K8, MAP6, MAPK10, MAPK15, MAPK4, MAPK8IP2, MAPT, MASP1, MC5R, MCAM, MCIDAS, MCMDC2, MCTP1, MDFI, MDK, MEA1, MECOM, MEDAG, MEF2B, MEGF11, MEI1, MEIOB, MELTF, MEOX1, MEOX2, MERTK, MEST, METRN, METRNL, METTL27, MEX3B, MFAP2, MFAP4, MFSD6L, MGARP, MGAT4A, MGAT5B, MIF, MLKL, MLXIP, MMP11, MMP15, MMP2, MMP20, MMP23B, MMP25, MMP9, MN1, MNMIP1, MNS1, MOB3B, MOBP, MOCS1, MOGAT1, MORN2, MPO, MPP2, MRAP, MRC2, MROH2A, MROH5, MROH7, MRPL57, MSC, MSRB3, MUC15, MUC19, MUC20, MUC6, MVB12B, MXD1, MYB, MYBL1, MYBPC3, MYBPH, MYCL, MYH13, MYO1A, MYO1F, MYO3A, MYO3B, MYOCD, MYOZ3, MYRIP, NAIP, NAT16, NAV3, NCAM1, NCCRP1, NCEH1, NCF4, NCKAP5, NCMAP, NCR3LG1, NDNF, NDUFA3, NEBL, NECTIN3, NEDD9, NEFH, NELL2, NETO1, NEU2, NEURL1B, NEXMIF, NFASC, NFATC1, NFATC2, NFKBIZ, NGB, NGEF, NGF, NHERF4, NHS, NIBAN3, NID1, NID2, NIF3L1, NINJ2, NIPAL4, NKIRAS1, NKPD1, NLGN1, NLRC3, NLRC5, NLRP13, NLRP5, NMU, NOD2, NOL4L, NOS2, NOSTRIN, NOVA2, NOX1, NOX5, NPAS2, NPC1, NPHS1, NPL, NPNT, NPTX1, NPTXR, NPY1R, NPY5R, NR2E1, NR3C2, NR4A1, NRAP, NRIP3, NTF3, NTN1, NTN3, NTNG1, NTRK2, NUDT13, NUDT4, NUDT6, NUDT7, NUDT8, NUTM1, OBSCN, OBSL1, OCA2, OLFML2A, OLFML3, OMD, ONECUT2, OPRL1, ORAI2, OSCAR, OSCP1, OSR1, OST4, OTOA, OTOP1, OTUB2, OTULINL, OTX1, OVOL1, OVOL3, P3H3, P4HA3, PABPC1L, PABPC5, PADI1, PADI3, PAK3, PALD1, PAPLN, PAPPA, PAQR8, PARD3B, PARP10, PARP3, PARVB, PAX8, PAX9, PBLD, PCDH1, PCDH10, PCDH17, PCDH18, PCDHB14, PCDHB16, PCDHB7, PCK2, PCOLCE, PCSK4, PCSK5, PDCD1, PDCD4, PDE10A, PDE3A, PDE4A, PDE4B, PDE4D, PDE6A, PDE6C, PDGFA, PDGFB, PDGFD, PDGFRA, PDK4, PDLIM4, PDZD4, PDZD9, PDZK1IP1, PDZRN3, PEAR1, PEBP1, PEG3, PERP, PGAM2, PGBD5, PGLYRP1, PGLYRP3, PGLYRP4, PGM5, PHETA2, PHLDB1, PHLDB3, PHOSPHO1, PHYHIP, PI15, PI3, PIANP, PIK3AP1, PIK3C2G, PIK3CD, PIK3R3, PIMREG, PIP5K1B, PIP5K1C, PIRT, PISD, PITX3, PKDCC, PKIA, PKN1, PKNOX2, PLA2G2F, PLA2G4A, PLA2R1, PLAC9, PLAT, PLB1, PLBD1, PLCB1, PLCD4, PLCH1, PLCL1, PLEK, PLEKHB1, PLEKHD1, PLEKHG1, PLEKHO2, PLP1, PLPP7, PLPPR1, PLPPR4, PLSCR4, PLXDC2, PLXNA3, PLXND1, PM20D1, PMEPA1, PMP22, PNLDC1, PNLIPRP3, PNMA2, PNMT, PNPLA1, PODXL, POF1B, POFUT4, POGLUT2, POMC, POSTN, POU2F3, POU3F1, PPARG, PPIC, PPM1E, PPM1H, PPM1N, PPP1R36, PPP2R2C, PPP2R3B, PRAP1, PRDM1, PRDM16, PRELP, PRKAA2, PRKD1, PRKD3, PRKG2, PRKN, PRLR, PRMT3, PROB1, PROKR2, PROS1, PROX1, PRPH, PRR15, PRR16, PRR5L, PRR9, PRRG1, PRRG3, PRRG4, PRRT2, PRRX1, PRSS12, PRSS22, PRSS27, PRSS33, PRSS53, PRSS57, PRXL2C, PSAPL1, PSD2, PSMG4, PSTPIP1, PTAFR, PTDSS2, PTER, PTGS2, PTH2R, PTHLH, PTK2B, PTK6, PTN, PTP4A3, PTPN5, PTPN7, PTPRG, PTPRM, PTPRR, PTX3, PWWP3B, PXDN, QPCT, QPRT, RAB17, RAB19, RAB25, RAB26, RAB36, RAB38, RAB3B, RAB6B, RAD54L, RALGAPA2, RALGPS2, RAPGEF4, RAPSN, RASA3, RASAL1, RASD2, RASGRF1, RASGRP2, RASL11B, RASL12, RASSF2, RASSF4, RASSF9, RAVER2, RBM20, RBM43, RBP1, RBP4, RBPMS2, RCAN2, RCN1, RCN3, RCSD1, REC8, RECK, REEP6, RENBP, REPS2, RERG, RETREG1, RFLNA, RFTN2, RGL3, RGS2, RGS5, RGS7BP, RGS8, RGS9BP, RHBDL1, RHBDL3, RHBG, RHCG, RHOJ, RHOQ, RHOU, RHOV, RHPN2, RILP, RIMKLB, RIMS3, RIPK3, RIPOR2, RIPOR3, RIPPLY2, RLN3, RNASE13, RNASEH2C, RNASEK, RNASEL, RNF125, RNF144A, RNF144B, RNF150, RNF157, RNF182, RNF183, RNF208, RNF222, RNF225, RNF39, ROBO3, ROR1, ROR2, RPL23A, RPRM, RPS6KL1, RPTN, RRAD, RSPH1, RTN1, RTN4R, RUBCNL, RUFY1, RUFY4, RUNDC3A, RUNX2, RXFP4, RXRA, S100A9, S1PR1, SAC3D1, SACK1A, SACS, SALL2, SAMD13, SANBR, SAPCD1, SATB1, SAXO6, SBSN, SCARA5, SCARF1, SCIN, SCN8A, SCNN1B, SCNN1G, SCRG1, SCUBE2, SDC2, SDC3, SDC4, SDCBP2, SDR9C7, SELENBP1, SELENON, SELENOP, SEMA3A, SEMA3E, SEMA4F, SEMA6A, SEMA7A, SERPINB11, SERPINB12, SERPINB5, SERPINB7, SERPINE1, SERPINE2, SERTM1, SEZ6, SFN, SFRP1, SFRP5, SFXN5, SGCB, SGCD, SGCE, SGPP2, SH2D4A, SH2D6, SH3BGRL3, SH3BP5, SH3GL2, SH3RF3, SH3TC2, SHBG, SHC2, SHCBP1L, SHF, SHOX2, SHROOM4, SIX1, SIX2, SKA1, SKAP2, SKIDA1, SLC10A6, SLC12A2, SLC12A7, SLC15A1, SLC16A1, SLC16A11, SLC16A12, SLC16A3, SLC16A7, SLC16A9, SLC17A9, SLC1A1, SLC22A13, SLC22A14, SLC22A23, SLC24A3, SLC25A29, SLC26A1, SLC26A11, SLC26A2, SLC26A3, SLC26A4, SLC26A9, SLC28A3, SLC29A3, SLC2A11, SLC2A3, SLC2A4, SLC2A8, SLC2A9, SLC32A1, SLC35F2, SLC36A2, SLC37A1, SLC37A2, SLC39A4, SLC39A5, SLC3A1, SLC40A1, SLC43A1, SLC44A5, SLC45A4, SLC46A2, SLC47A1, SLC47A2, SLC48A1, SLC49A3, SLC4A11, SLC4A3, SLC4A8, SLC4A9, SLC5A10, SLC5A11, SLC67A1, SLC6A14, SLC6A17, SLC6A2, SLC6A20, SLC6A4, SLC6A6, SLC7A8, SLC8A1, SLC8A2, SLC9A2, SLC9A7, SLC9C2, SLCO5A1, SLFNL1, SLIT1, SLITRK2, SLITRK4, SLITRK5, SMAGP, SMARCA1, SMIM5, SMPDL3A, SMPDL3B, SMTNL2, SNAI1, SNCG, SNN, SNRNP35, SNTB1, SNX10, SNX30, SOD3, SORCS2, SORCS3, SORL1, SOSTDC1, SOWAHA, SOX2, SOX21, SOX5, SOX6, SOX7, SP6, SPA17, SPARCL1, SPI1, SPIC, SPINK7, SPINK9, SPN, SPOCK2, SPP1, SPRN, SPRR4, SPRY3, SPTB, SPTBN1, SPTLC3, SPTSSB, SRCIN1, SRGN, SRMS, ST3GAL1, ST3GAL2, ST3GAL3, ST6GALNAC2, ST6GALNAC3, ST6GALNAC6, ST8SIA4, STAC2, STING1, STK17B, STK32A, STK32C, STMN2, STMN3, STON1, STX19, STX1A, STX2, STXBP6, SULT1B1, SULT4A1, SUSD2, SUSD3, SUSD4, SVEP1, SVOP, SYCP3, SYDE1, SYT16, SYT4, SYT5, SYT7, SYTL3, SYTL5, TACC1, TAMALIN, TAP1, TARS3, TAS1R2, TBC1D8B, TBX19, TBX3, TBXA2R, TCHH, TCIRG1, TCN2, TCP11L1, TDRD9, TENT5B, TENT5C, TESC, TEX11, TFCP2L1, TG, TGFB1I1, TGFB2, TGFBI, TGM2, TGM3, TGM5, THBS1, THBS2, THBS3, THBS4, THEM5, THNSL2, THOC6, THPO, THSD4, THSD7A, THY1, TIAM2, TIGD4, TIMP2, TIPE1, TLCD2, TLL1, TLL2, TLR2, TLR4, TLR7, TLR9, TLX2, TMC7, TMED3, TMEM108, TMEM117, TMEM125, TMEM132B, TMEM132D, TMEM141, TMEM160, TMEM171, TMEM184A, TMEM190, TMEM229B, TMEM231, TMEM233, TMEM243, TMEM255A, TMEM278, TMEM38A, TMEM40, TMEM45B, TMEM47, TMEM52, TMEM54, TMEM79, TMEM8B, TMOD1, TMOD2, TMPRSS11D, TMPRSS13, TMTC2, TNFAIP2, TNFAIP6, TNFRSF11A, TNFSF18, TNNT1, TNNT2, TNS1, TOMM20L, TOPAZ1, TP53I11, TPD52L1, TPH2, TPM2, TPMT, TPPP2, TPPP3, TPRG1, TRABD2B, TRAF5, TRAM2, TRIL, TRIM10, TRIM14, TRIM15, TRIM29, TRIM36, TRIM38, TRIM40, TRIM7, TRIM71, TRIM9, TRIOBP, TRIQK, TRPC3, TRPM8, TRPS1, TRPV2, TRPV3, TSHZ2, TSPAN15, TSPAN18, TSPAN2, TSPAN32, TSPOAP1, TSPYL5, TTC12, TTC28, TTC8, TTC9B, TTLL8, TUB, TUT4, TWIST2, UBAP1L, UBE2QL1, UCHL1, UCN2, UCP2, UGGT2, UGT8, UHRF2, ULBP3, UNC13C, UPP1, UROS, USP13, USP2, USP50, USP54, UST, VASN, VAV3, VAX2, VCAN, VEGFC, VEGFD, VGF, VIM, VIPR2, VLDLR, VOPP1, VSIG1, VSIG10L, VSTM2B, VSTM4, VTCN1, WASF3, WDR17, WDR19, WFDC5, WHRN, WIPF1, WIPF3, WNK3, WNK4, WNT11, WNT16, WNT2B, WNT3A, WNT4, WNT7B, WSCD2, WTIP, WWC2, XAF1, XG, XKRX, XPR1, XYLT1, YBX2, YPEL1, YY1AP1, ZBED2, ZBTB10, ZBTB16, ZC3H12B, ZCCHC24, ZCWPW1, ZDBF2, ZEB1, ZEB2, ZFHX3, ZFHX4, ZFP37, ZKSCAN4, ZNF157, ZNF177, ZNF185, ZNF366, ZNF404, ZNF483, ZNF484, ZNF488, ZNF580, ZNF599, ZNF608, ZNF641, ZNF70, ZNF703, ZNF71, ZNF710, ZNF711, ZNF750, ZNF775, ZNF875, ZNF879, ZSCAN12, ZSCAN22

Column: pone.0231376.s002.xlsx-HFSC_signature_genes-HFSC_signature_genes
Caption: [22], LHX2 and NFATC1 were observed to be differentially expressed in the RNA-Seq data (**S2 Table**)  List of reported HFSC signature genes and reported cell cycle genes identified from the RNA-Seq data.(XLSX)  Click here for additional data file
Genes (10): CXCR4, FGF18, LGR5, LHX2, NFATC1, RUNX1, SOX9, TBX1, TNC, VDR

Column: pone.0231376.s002.xlsx-cell_cycle_genes-Unnamed_6
Genes (37): AURKA, AURKB, BLM, BUB1B, CCNA2, CCNB1, CCNB2, CCND2, CDCA3, CDKN1A, CDT1, CENPE, CENPF, CHEK1, E2F3, EXO1, HASPIN, HELLS, INCENP, MCM2, MCM5, NUSAP1, OVOL1, PMF1, PRC1, PSRC1, RAN, RBL1, RFC3, RFC4, RFC5, RPA2, RRM1, STMN1, TOPBP1, TRIP13, UHRF1
